Paper: PMC9683626
Gene lists read by software from the paper's tables and supplementary files (Rummagene). Names were converted to human gene symbols, whatever the organism studied; row order is not kept.

Column: pone.0273868.s007.docx-0-Target
Caption: (Fig 1A–1D). The concentrations of the inhibitors used in the analysis are shown in **S2 Table**  List of HAT inhibitors.In the "Therapeutic effect" column, "○" indicates that the HAT inhibitor alone had a complete therapeutic effect, "Δ" indicates that the HAT inhibitor alone had a slight therapeutic effect, and "×" indicates that the HAT inhibitor alone had no therapeutic effect.(DOCX)  Click here for additional data file
Genes (6): EP300 KAT2A TMPRSS11D KAT5 KAT2B NAT10
